Paper: PMC10261867
Gene lists read by software from the paper's tables and supplementary files (Rummagene). Names were converted to human gene symbols, whatever the organism studied; row order is not kept.

Column: tlcr-12-05-985.pdf-4-Unnamed_0
Genes (35): ECHDC3, PRMT3, LYZL2, OR2L3, OR52K2, SPATA3, SLC25A5, CFTR, HLA-DPB1, NKAPL, GFM2, TMEM217, C10orf120, CD55, TRIM49, OR2J3, BEND2, MUC4, EGFR, FRG1, TP53, PPIAL4G, HRG, BTG3, DDX4, NBPF10, UGT1A6, OR51A4, PDLIM5, NDUFV2, SERPINB10, OR4D6, MAGEC3, GYPA, DMRT3
